Paper: PMC9641420
Source: Rummagene, which extracts columns of genes from supplementary tables. Genes are given as human symbols even where the study used another organism, and not in the table's order.

Column: EMMM-14-e16643-s005.xlsx-Dataset_EV_1-data_matrix-shortname_7; EMMM-14-e16643-s005.xlsx-Dataset_EV_1-data_matrix-shortname_9
Caption: ≤ term size ≤ 300. The data matrix and description are provided in Dataset **EV1**  Dataset EV1  Click here for additional data file
Genes (162): LGALS3BP, KRT10, ORM2, FGL1, ORM1, LBP, GPX3, C9, C7, C1QB, SPP2, A2M, C6, F11, TFRC, C4BPA, AFM, AHSG, SERPINC1, SERPIND1, FBLN1, MBL2, CA2, HBD, FCN2, VASN, APOM, HBA1, GP1BA, KRT1, APOD, APOE, C8A, JCHAIN, FCN3, LDHB, LPA, C5, TF, APOC4, PON3, APOA1, PLA2G7, LCAT, IGFBP6, CFHR1, PLG, C1orf56, SERPINA7, LCP1, F13A1, APOH, C2, LYZ, AGT, ITIH1, SAA4, CP, PROCR, APOB, TGFBI, CST3, ALB, C1RL, FCGR3A, CFI, SERPINF1, VWF, C3, LYVE1, CFD, F13B, CD14, COLEC10, SERPINA4, C1QC, AZGP1, FGB, MST1, KNG1, F10, HPX, C1R, SERPINF2, CFH, CFB, F2, SERPINA1, SELENOP, MMRN2, C1S, RBP4, CD5L, CA1, TTR, AMBP, CLEC3B, FGA, DBH, KLKB1, CAT, HSPA5, SERPINA10, PROS1, CDH5, CNDP1, SOD3, GGH, THBS1, SAA2, ITIH2, CPN1, GPLD1, PRDX2, CPN2, CRP, PON1, A1BG, VTN, C1QA, APOA4, APOA2, SERPINA5, INHBC, CFHR5, ICAM2, BCHE, HRG, F12, S100A8, LUM, HGFAC, VNN1, CPB2, APOC3, LRG1, APOF, F5, ADIPOQ, SERPINA6, GSN, SERPINA3, HBB, ITIH4, C8G, APOC2, LOC102724971, CFP, IGLL1, C18orf63, PIGR, MAN1A1, C8B, C4B, APCS, PCYOX1, S100A9, SAA1, HP, KRT9, FCGBP, APOC1
